Paper: PMC12168162
Gene lists read by software from the paper's tables and supplementary files (Rummagene). Names were converted to human gene symbols, whatever the organism studied; row order is not kept.

Column: MGG3-13-e70117-s002.xlsx-Table_S1-Unnamed_2
Genes (25): SLU7 PTPRD INF2 TPPP OR2T4 ATXN2 KDM6B NCOA3 KTN1 RAET1E DDX60L NR5A2 TENT5A OR11G2 CCM2L CTBP2 HTT RIMBP3B ZFHX3 AMY1C KRTAP10-10 HCLS1 LFNG DNAI7 POU2F1
